Paper: PMC5584624
Gene lists read by software from the paper's tables and supplementary files (Rummagene). Names were converted to human gene symbols, whatever the organism studied; row order is not kept.

Column: v1.xml-Table_1-Locus
Genes (10): CXCR5, PDGFB, IL12RB2, POU2AF1, IL7R, SOCS1, TNFSF15, TNFRSF1A, CD80, STAT4

Column: v1.xml-Table_3-Candidate_gene_s
Genes (11): IL12RB2, POU2AF1, TNFRSF1A, IL12A, IRF5, CD80, PDGFB, TNFSF15, IL7R, STAT4, NFKB1
